Gene lists read by software from the paper's tables and supplementary files (Rummagene). Names were converted to human gene symbols, whatever the organism studied; row order is not kept.

Genes (1614): ONECUT2, TDP1, CHFR, KRIT1, EYA2, FARP1, CAMTA1, MRPS28, RUNX1, DCAF1, PI15, COP1, VPS13B, ARHGAP12, MOBP, POLR3D, XRCC5, CHD2, PPP1R12A, GRID1, NAA15, MTREX, PLOD2, ARRB1, DYNC2H1, CCSER1, HDAC2, TUT7, SENP2, KIF5C, AKIRIN1, AGTPBP1, SSBP2, MAP3K3, DEPDC5, ATXN1, PLXDC2, GRM1, PACC1, LRIG2, SERINC5, GOLIM4, KEAP1, BORCS5, DDX18, DAAM1, DDX6, DOP1A, VPS8, MBNL2, PDCD10, ENSA, NDUFA13, HERC4, SHROOM3, TMEM184A, KIAA1191, TMTC2, JAK1, SLC35D2, RINT1, KDM3B, NF1, OAF, ERCC6, STRN3, ST13, CDYL2, MIER1, CALN1, MAP3K7, DNAH2, POU6F2, RGMB, GTPBP8, AGAP1, ACSL3, VPS13A, NADSYN1, TPGS2, NCOR1, PAN3, WWP1, RSPO2, BPTF, CUX1, OSBPL8, DEPTOR, ABCC4, PPP3CA, AFF1, PSMA6, CLOCK, SMAD3, RASGRP3, FAM133B, SIN3B, SPECC1L, SORT1, ERBIN, ZSCAN21, PDZD8, UBR5, CRACR2A, PIK3R1, TRPM7, RFX2, HNRNPD, IPO11, SLC38A12, ZNF595, WNK2, ATXN7, CD164, NAALADL2, MIMS1, CEP112, SCYL3, PHC3, ZNF503, SEMA3C, PATJ, SINHCAF, GRB2, COX6C, CLPB, INTS8, UBAP1, GALNT2, WDR91, INVS, NPHP1, BCAS3, ARHGEF38, DSCAM, RMC1, PAGE2B, SNAPC3, FOXN3, CGGBP1, CTIF, ANK3, NACC2, CNTN5, HK1, PCLO, PALS1, USP54, MMP26, DISP1, ST7L, SEMA6A, DIAPH1, SESN1, ARAP1, GOLGA4, PPP4R2, TET2, MYBPC1, ERC1, CMIP, NSMCE2, RPS6KC1, SCD, TET3, ZFY, DOCK4, TFDP1, CYB5R4, SPOCK1, LARP4, NCKIPSD, SLC19A1, LIMK2, PCMTD1, STXBP5L, VPS52, UQCR11, SMPD4, TNPO1, DOCK7, SDHB, TPD52, CNBD1, DHX37, MED17, PLXNA1, ATRX, NDUFS8, SKP2, UGGT2, PIGO, UBA2, YIPF6, SLC25A10, FMNL2, RUSC1, RGS9, TESMIN, ZFAT, SDHA, MAP4K4, RNASET2, ASXL2, PTPRK, PTEN, SETDB1, DIP2A, SCAF4, RFX7, BTBD1, ANKRD36, IARS1, EDEM3, KIAA1958, RNF144B, IRS2, ARFGEF1, EXT1, SLC16A9, RTN3, ARHGEF4, MEMO1, MAP3K5, STAT5B, PPP4R3B, SLC44A5, EIF4G3, LCLAT1, PPP6C, ITPK1, HJV, ERN1, MRPL47, DCBLD2, INTS9, HLTF, SFMBT1, MCCC1, RMDN1, BRI3BP, HEG1, KAT6B, NOS1AP, GNAQ, DMGDH, CNTNAP2, AUTS2, SPIDR, PHAF1, WWOX, SLC12A2, MEIS3, ZFHX3, CMAS, MGAT4A, NCOA6, HAT1, ASPH, ANKRD44, RBP1, RASAL1, SH3BP2, RHBDD1, GATAD1, THAP1, MAPT, MDK, PDIA6, MSL2, SGMS1, GOLGB1, MCM9, AGR2, NCOA2, TAF3, SND1, TOP2B, MBNL1, UBN2, CLTCL1, BEND7, KDM2A, ZFTA, IGSF21, SLC25A45, SPCS2, MINDY3, ASS1, STX1A, ZNF700, TEAD4, STK36, PBX1, ITPR2, RAB20, PLXNA4, PARVA, PLPP1, LRRFIP2, CEP170, TMEFF2, MARVELD3, DAB2IP, DEDD2, COQ8B, ESD, CRHR1, MAST4, OTUD4, EPS15L1, ZNRF3, RNF126, BCL2, TMPRSS9, PRKDC, NAPA, SVIL, ANO7, TXNRD1, SETBP1, NR5A2, CCND3, TTLL11, ZBTB20, FUBP3, FASN, CACNB1, DEMA1, TXNL4A, EXOC2, ATP7A, SLC22A23, YWHAQ, ATXN2L, FOS, CASD1, ACSF3, RALY, BCL2L13, RAD18, DGKQ, RAMP1, RAI1, CDKAL1, TNRC6B, RNF6, DENND1B, ATF1, PELI3, SRGAP1, SPATA18, ABCC1, MSI1, HDAC1, SLIT1, ARHGEF10, SLC71A2, FBXO32, OMA1, ATAD2B, EIF4A2, USO1, LIFR, SCAPER, MAN1C1, GTF2A2, KLHL24, ZDHHC2, CERS6, MPZL1, ARHGEF11, CACNA1G, GRAMD2B, PPM1H, COMMD10, CD58, RPS6KA4, ARID1A, CAPN5, ATF3, TCAF1, DTNA, TRAFD1, SYCP2L, SIRT1, MTMR9, PHF20, MAPKAPK5, PBDC1, PCBP2, TKT, GPR179, LSM12, LTBP3, ITPR1, WARS1, RAD9A, MINPP1, GPR160, PMEPA1, GTF3C4, SASH1, TGM4, TMTC4, ARID2, PDE9A, SH3GLB2, IAH1, CCSER2, RSU1, TDG, UBE2J2, PPP1R9A, NISCH, USP31, NMNAT3, HDGFL3, ITGA4, GK5, UTP4, OSBPL6, NELL2, LUC7L3, BCR, TPX2, EIF4B, MLLT10, POMGNT1, HDLBP, RTN4RL1, SYT1, MAP4K5, MREG, IMPDH2, KPNA5, HPS4, MBTPS2, TXNDC9, GNAI2, MAP2K5, TFIP11, DNAAF9, PDS5B, CAMKMT, PPFIA1, VAC14, PPA2, MCTP1, LARP4B, TOM1L2, MANEAL, PODXL, WDFY3, EDNRA, MRTFA, RPF2, RANBP1, CEP83, PAG1, APTX, RNF122, FBXO16, THADA, MCM3AP, QKI, PRKG1, POMK, PLXNB2, CELSR1, CDC42BPA, DIP2B, TAOK3, DAZAP1, POMT1, CRTC1, ATIC, IQCH, NSD3, SAFB, LTBP4, ADGRG1, LPP, RHBDD3, PLPP3, PLCH2, FAM13C, PRKCA, DIP2C, CLASP1, RBM47, MSL1, RASA2, ANKRD17, PTTG1IP, SEC24C, CLASP2, RB1, CAMK2D, LDLRAD3, KIF2A, ADSS2, GSK3B, CUX2, EIF1AX, KDM5B, MYPN, ABTB2, STXBP4, TYW1, PDLIM5, GRM8, PDK1, PPP2R1B, ARL5A, ATP8B2, MMADHC, MTCL2, DOCK8, TRIP11, ZNF2, GBE1, USP11, TTC3, FSAF1, OSTF1, ARHGAP6, SLC39A11, MGA, SCAF1, ERCC6L2, RAI2, ATP2C2, TXLNG, PPFIBP1, RSBN1, NRXN1, ZFYVE21, LTBP1, DCUN1D4, MX1, MAP2K2, CCNC, NET1, PACS1, DNAJC18, NAXD, BRD8, ASMTL, TSC22D1, ZNF276, SF3B3, TAF5, METTL22, TBC1D4, SCAP, TSC22D3, ACOT7, RAB8B, SCMH1, TCF3, AOPEP, XPO5, ETV6, TBC1D22B, ZNF704, ZNFX1, CEP41, STX5, YWHAE, SLC44A1, CLIP4, MED13L, CBFA2T2, PPP6R3, TOP3A, PRLR, MYCBP2, HSF1, RAB3B, MAPK9, UBA3, GALNT10, CENPB, BAIAP2L1, SEC61A2, OPHN1, RBM28, MALT1, CDC34, DOT1L, WNT10B, RLIG1, ZNF827, KIAA1217, PICALM, MYBBP1A, INPP5F, MYH10, RALGAPA1, CBX1, DGKD, HNRNPC, ARHGEF26, CLCN3, FEM1B, FAM120AOS, SPPL3, TMEM250, N4BP2L2, CMTM4, UBL3, ANP32B, MTMR2, ZMYND8, MLLT11, PRDX6, SCARB1, ZMYM4, BICDL1, KARS1, PEX26, HNRNPA0, CCDC85C, ABI2, HNRNPUL2, PRRC2B, RNF130, UNC13B, TRIP12, CPT1A, SCP2, NOX3, WDR43, ARID1B, BECN1, SRPK2, IDH2, SNX29, BHLHE41, CD44, COASY, UST, STAT2, COX14, ZNF613, CDK5RAP2, TRIM35, DCAF6, NAPG, MRTFB, TM9SF2, ING4, LRP8, HNRNPA2B1, NFATC3, CDH1, CHMP4C, DUSP16, SSBP3, HTRA4, CEBPZ, SPOPL, CNNM2, CSPP1, PRKD1, MAPK8IP3, C8orf34, RELB, KATNIP, FRS2, WWP2, CEP295, LRP12, ATAD1, KMT2C, SPAG5, C3orf62, ELF2, PIEZO1, AAGAB, SETD1B, TWIST2, FDFT1, L3MBTL3, TPD52L2, ITSN1, HOMER2, LGR5, ACP3, RALGAPB, RAPGEF2, ABCA1, SDHD, C8orf44-SGK3, ZNF174, MAP7, MORC1, HLA-E, SCD5, CFAP300, TAF8, IPO7, ABL1, ARL15, TMEM41B, ABCD3, N4BP1, NFIB, SLC39A14, FGD4, COLEC12, PNPLA2, DSTYK, ZNF44, IP6K1, CASC3, C1orf21, SRA1, CORIN, ASL, GUCY1B1, DHRS4, GALNT13, TMEM131L, LSM14A, MARK1, SMARCA2, ZNF610, TECPR2, EPC1, OXR1, TMEM117, MFN2, SCFD1, TRAM1, SMN2, RARA, FANCC, NPRL3, SEC31A, ERI1, GABPB1, AFMID, FSD1L, PEMT, NMNAT1, TLK2, MRPL1, AXIN1, EFHC1, THSD7B, RAB14, TM2D2, FTO, ATP11B, PTPRF, TUBB2A, CALML4, DACH1, HECTD1, PARM1, SLC25A21, RGS11, UQCRB, ADARB1, ZMAT3, PLD1, BLTP3A, CCDC88C, FTH1, CABIN1, NEDD4L, NCAM1, SPICE1, MTX3, MATR3, LRP6, GRK5, NF2, FGGY, DHX8, CERT1, NCOR2, ATP6V1F, EMC8, NOTCH1, ZNF791, VPS13D, IFT140, INTS12, FBXW7, USP28, FKBP15, LIPN, NUP98, RNF114, LYPLAL1, N4BP2, WNK1, BAZ1B, SSH2, RPGRIP1L, TNRC18, OPA1, XPO6, PRMT7, PSEN2, GRK6, REEP3, GATD3, ANP32E, DENND4B, SYNJ1, NXPH2, NIPAL3, KIF1B, KIAA1549, RRP7A, R3HDM2, ARHGAP26, MECOM, SLC9A9, UBXN7, PTGES3, ZZEF1, UNC5C, STX6, DNAJC1, AGO2, GPAM, XIAP, RRAS2, ERG, RASSF3, TTC9C, DAP, KDM5A, USP32, RFC1, ETNK2, RMND1, ROMO1, EFNB2, UGT2A1, PDSS2, EHMT1, U2AF1, FOXP1, PPME1, ARID4B, CSF1, BACE2, RAPH1, PPP1R13B, RAP1GAP, C5orf24, NRDC, JMJD1C, H2AX, PIK3C2A, CADM1, ATP6AP2, FOLH1, UFM1, SAMD13, TNFRSF19, USP9X, EP300, LARGE1, BABAM2, CSRNP2, WRAP53, SHISA9, HACL1, RAP1GAP2, EPHA6, GPC6, SKAP2, UBE2E2, SDHC, LIMCH1, BAZ2A, ENTPD4, LIPJ, ZNF664, CFAP69, GRK3, WNK3, TFDP2, OBSL1, CDK12, SUCLG1, SMYD2, SPTSSA, CDC6, UHRF2, DSN1, PCM1, MEGF8, CALU, PPP2R5D, RAB22A, ZNF628, RAPGEF6, TAF4, CCNY, SNRNP70, NPLOC4, BACH1, PPP2R5E, ZER1, BAG4, RABGAP1, CARS2, VCF1, IFT172, FAM234B, TMEM123, KDM4B, CAND1, PPM1B, UBE2E3, EEF2K, GABRG3, GRIA3, CNOT1, CANT1, CRISPLD1, ASPSCR1, STK32C, FXN, PRMT9, MAGI1, LRRC8A, TRIO, ZFAND6, TMC4, PPM1A, GNB1, VPS53, ZRANB1, TBL1XR1, ZNF638, SLC71A1, RP2, ZNF300, ATXN7L1, ILRUN, EFTUD2, RIN2, SGMS2, PHF21A, USP10, SMAD5, DVL3, SLCO2A1, KDM4A, TRAPPC9, XRN1, PRKAR2A, CCDC57, PHF21B, MAN2B1, DOCK1, USP48, MBP, LIMS1, MIPEP, NAB1, PFKP, PPP2CB, RNPS1, PSAP, COA4, FAM219A, FREM1, EIF4A1, RAB2A, RFX3, TANC2, FAF1, TRRAP, FNIP1, ATXN7L3, HAUS1, DCAF5, ARFGEF3, PCNX1, RNASEH1, CHIC1, NXN, B4GALT5, DYNC2I1, TRIM44, AMBRA1, WASHC4, TEN1, NKTR, GSN, RTCA, DHX57, EPHB1, YJU2B, KMT5B, QTRT2, TESC, PLBD2, SNX9, MLLT3, RAD52, USP9Y, USP13, VARS2, CEP70, ASH2L, CEP95, CPNE4, POLR1D, RALGPS1, TBC1D16, THOC2, SLIT2, COMMD7, ADGRV1, PAFAH1B3, AKT3, SYS1, UBE3C, TAFA5, TXNDC11, NAP1L1, CSNK1G3, ATE1, KLF12, XPOT, TTC6, RASA1, DMXL1, NARS2, IARS2, MSH2, USP43, MYH14, HIVEP2, ANKRD13D, CYTH2, BCAS1, WBP1L, DUSP3, GON4L, ZNF292, ESCO1, PRICKLE3, TTYH3, CASTOR2, EP400, NBPF8, KLHDC10, ELK4, SPG11, STK39, TRPM4, SLC25A32, CNOT4, RAB25, ALOX15B, PDXDC1, ARID5B, ZDHHC19, FBXO45, SF3A1, FANCI, BAZ2B, LYPLA1, CNTN3, PTPRG, GSTT1, SLC4A8, ZBTB1, POLR3K, SNW1, RUSC2, MKLN1, GPR107, CTBP2, OSCP1, MYO9B, SGCE, KCNMA1, CPLANE1, DLG5, GFOD2, LRBA, SLC22A16, DAAM2, SARAF, PXDC1, SLC4A2, SCN1B, LUC7L2, ELL, CDK19, PIK3R3, HELZ, STAU1, STK3, CTNNA3, EVL, TOGARAM1, PCSK5, CTDNEP1, ATG13, TBC1D13, CPSF7, ARIH2, TM9SF3, PCCA, SYCE1, SPAG9, HPCAL1, ATP6V0A1, GMDS, VSTM5, WAPL, PSPH, CDC40, SORBS2, SIL1, PJA2, SNRK, PHKA1, C6orf136, COG3, STAT3, RPTOR, PI4KA, NCEH1, MED23, SRGAP2, MSI2, AQP9, SMARCC2, IGBP1, DENND1A, RBM33, ZNF467, GPX1, COLGALT2, PSMB7, PARD3, ATP23, NDUFAF2, MNAT1, CTDSP2, EDA, CLIP1, CHEK2, YAE1, CCNF, TXLNA, HERPUD2, JAG1, ALMS1, NRBF2, PPP1R12B, WIPI2, ZCCHC8, COMMD5, UGGT1, RHBDF2, UEVLD, WDR70, TACSTD2, CTDSPL, PPA1, OLA1, FLCN, PDIA4, CTDSP1, AFF4, C1orf167, JAM2, GRHL2, PPP2R3C, RHOA, ERP44, FTSJ3, FAM135A, ZNF76, TENT2, PRR16, OGDH, WDR74, ATP2A2, NBEA, SLF1, PDE4D, MYC, PHF3, NAA35, CHCHD6, EEF1AKMT2, MTDH, UTRN, SREBF2, PSMG4, PTK2, PPP1CB, POU2F1, AKAP1, NR6A1, KLLN, DNAI1, GAS2, RFT1, STX8, NAA50, TASOR, SLC25A39, SLC22A9, RYBP, SLC33A2, RNF111, FBXO36, FLNB, KIF16B, TAF12, CGNL1, STRAP, DNAJC13, SORBS3, AFDN, MBOAT2, TTC27, COBLL1, ATG5, ARL8B, MORF4L1, FARS2, SENP1, DNAJC3, MYH9, BRWD1, ARHGAP32, VWA2, CLK4, POLR1A, SRRT, KPNA1, DNM2, CENPU, CASZ1, UBAC1, MSN, RXRA, SCYL1, MIB1, ARFGEF2, MTX2, TMED7-TICAM2, RABGAP1L, IFT81, AR, GCN1, YEATS2, GIGYF2, KANSL1, ATP8B1, TLN2, SYT7, PELI2, GOLGA3, SUGCT, CTNNA2, SLC35D4, PBX3, HELQ, TTC39A, PSIP1, KDM6A, MDC1, KIFC3, RAB3GAP1, RAI14, GSPT1, TPD52L1, NSF, NADK2, CAAP1, STAG1, DPP9, FLAD1, CORO2A, GPATCH8, AGER, DCDC2, UBAP2L, MARK3, ESYT3, MED15, CERCAM, GULP1, SMAP1, ITGB1, FANCL, EEFSEC, PC, RERE, RPLP1, TLK1, RNF214, SLF2, NEXMIF, HIPK2, CRTC3, PPP3CC, CILK1, ZNF217, ECE1, TRIM62, ALDH18A1, RBM14-RBM4, GABARAPL2, C5orf47, ARHGAP10, ZNF148, PUM1, MIPOL1, PYCR1, CCL17, KIAA1671, RAB21, SCML1, MED1, YY1AP1, PITPNM1, ANKRD13A, REV3L, FNDC3B, METTL2A, ST8SIA6, FRK, RAF1, SULT1A4, BLTP2, BRAF, SLC7A2, UBQLN4, FAM53A, ABLIM2, ZNF487, DOCK3, ATP6V1B2, DNAJA3, XYLT2, NCALD, NSRP1, TNK2, NT5C3A, PDZRN3, TRHDE, HPD, BTRC, BMPR1B, ARB2A, COL4A5, XPR1, PRIM2, MYO6, KLHL20, KIF13A, DLG1, ZFYVE27, SLC38A10, LSM1, AMOTL1, SUPT4H1, ANKRD12, ESF1, CASP10, CCDC191, POLA1, DPY19L3, PPFIBP2, SH2D4B, CTPS1, MPHOSPH10, FAM20C, NAT9, CSDE1, P4HB, CCNT2, DNAH5, PTPRD, ZFHX4, AP1G1, TSPAN9, TNFRSF10B, TMC5, GALNT17, CTNNA1, SON, SH3RF1, MAST2, ADCY3, TNIK, KHDRBS3, FAM53C, BRINP3, TMEM87A, MTURN, HPSE, MAT2A, ZC3H15, ZNF473, CYP4V2, TMEM216, TOPBP1, ATG10, SLC45A3, ANKRD52, TG, LNPK, PLEKHA5, GRAMD2A, AGK, FBXL17, ZC3H11A, FBXL20, ZNF592, NCAPD3, CDC25C, FPGS, STK38L, RASSF8, MIDEAS, STT3B, POLR2A, CYB5B, TMPRSS2, EIF3H, SAAL1, CYTH1, CELF1, DYNC2I2, FAM110B, CLEC16A, PTPA, LHFPL2, YARS1, ADGRA3, PLEKHF2, ANKH, EHF, CD9, PCCB, PEG10, UBR2, GAS7, NCKAP5, AAK1, STIM1, TP53, STK24, MADD, TAF13, PEX14, FAM32A, ERGIC1, HSPA12A, NPEPPS, METTL2B, ACADVL, PEX10, LIN7A, PHACTR2, EFCAB11, LDHA, FHOD3, POM121C, MAPRE1, PPARA, PRDM2, SPPL2B, ZNF668, NFAT5, ALG12, NME7, CHUK, NSD1, INSR, ACACA, ANAPC10, LAMC1, ATP11A, RRP1B, MAP4K3, SIM1, CSNK1A1, FIP1L1, DNAJC25-GNG10, TRMO, SEMA6D, ARSG, ANO6, CALML6, CRIM1, PPP1R10, MAP2K4, GLTP, IPO8, CREB3L2, SATB2, FSTL4, ZNF385B, ATR, MAP3K20, MRPL37, EMSY, RNF139, SLC30A7, ENOX1, ABI1, CPNE3, ANKS1A, MEGF9, ANKS3, ATP8A1, PAPPA, RNF10, UBE2E1, SLC11A2, METTL9, KCND2, CPNE8, SOBP, EXOC4, PRPF18, DDX10, ZNF544, CUL5, ADAM9, IP6K2, SHANK2, NUB1, ZFYVE16, ZNF518A, THRAP3, CAMKK2, EPN1, RNF38, KCTD5, EPB41L4A, RIMS2, PCDH15, RFC2, UTP20, SULF1, MYEF2, ZNF438, CHRNB1, PRKAG2, DCAF12, FUBP1, DIABLO, IWS1, PMP22, ASAP1, LMNB2, ZBTB16, COPA, PTPN4, NDUFA11, KHDRBS1, STXBP5, LATS1, PNPLA7, WDCP, RORA, RNLS, DBR1, TBC1D22A, WASF1, PHYH, GTF2E2, TXNDC16, MCPH1, CLNS1A, HOOK3, FOXA1, IMMP2L, MTMR14, DYNC1H1, GSE1, USP36, RHOBTB1, ITSN2, MMP15, PRDM15, DNAJC5, ASAP3, B4GALT6, BARX2, OGA, CIT, SPATA13, ZBTB4, MAD1L1, NUP205, ARHGEF9, SLC16A12, CCND1, TPTE
Column: 41467_2019_8302_MOESM3_ESM.csv--genes_5p
Caption: breakpoints occurred in regions that shared the same state of replication timing (Supplementary Figure **1**)  Supplementary Data 1

Genes (1542): KPNA2, SRGAP1, NAALADL2, EIF4E2, RLIM, CADM1, RALGAPA1, PDSS2, LSM1, ADAMTS6, ABCG8, LSM4, SLC35F1, ZNF79, RXFP1, BICD1, BANP, PPFIA1, NFX1, GRM4, KIF3A, RIPOR1, HECW2, COX6A1, ARMC8, RNF123, ADAMTS14, B4GALNT2, CYP4X1, ODAD2, PHAF1, C10orf67, RGS8, NRG4, N4BP2L2, GRHL2, GTSE1, ALMS1, PCCA, PACS1, NUBPL, SMARCC1, PRKACB, EYS, LPIN2, STAU1, CNNM2, RAF1, CHTOP, IL22RA2, ZNF277, PRSS3, RNF43, TRIP11, OXR1, DHX57, CAMTA1, TSPAN4, KCNMA1, FYB1, SMIM13, SEC14L1, SPAG16, KLHL29, MBNL1, NT5DC1, ATN1, CUL1, CCND1, MGRN1, GLI3, LGR5, HS6ST3, TSGA13, PDE3A, DIP2B, RSPH1, RSPO3, MYO6, SLFN5, BOC, CLIP2, ZNF169, PI3, SEMA6D, OR51B5, LUC7L3, TCF4, ZBTB48, PDE1A, DKK2, TRIQK, GLP2R, SLC44A1, NAV2, PRUNE2, LNP1, TRDN, ITSN1, TMSB4X, DNM3, ASNSD1, CA4, RAB26, BCDIN3D, SOX5, ATG4B, AGAP5, SHROOM4, TMEM210, VPS13B, RPS6KA1, MON2, TSPYL5, PPP6C, CPEB3, CCS, TM9SF3, TEX15, ALK, ZMAT3, NKAIN3, PBX2, GSPT1, ZNF365, SSH2, CDH12, TOP1, CD46, CAMK2G, CCDC18, ATP5F1C, SLC28A3, BMPER, TTLL11, SLC20A2, SLC25A21, SLC2A10, EMID1, ITGA9, FBN3, CTDSPL2, PIK3R5, MYL4, PIK3CB, AKR1D1, TRPC6, XIRP2, LDLRAD3, TP53, ZBTB16, ETFB, TRIM11, ZNF800, SLC12A3, PLAGL1, RPL26, ARID4A, SPOPL, HSPBP1, DTHD1, STK39, SRPK1, VOPP1, PPP3CB, CHRNE, CNTN5, MAGI1, RASGRP3, ERMARD, NCOR1, FLAD1, ATPAF2, SLC8A1, ITPRIP, ANKHD1, LMO3, EXOC3L4, RBBP5, AQP4, IQGAP3, CCDC57, DMXL1, TMEM38A, REV3L, MRPL39, EIF3A, PRKN, PLEKHO1, ZMYM4, PAK6, DIRAS1, PDS5B, EPB41, PRAMEF2, GPC5, LIPA, RASSF2, TBC1D13, PAG1, UBE4B, MOGAT1, ATP13A4, ZSWIM9, BMP15, SETD2, CPSF7, ZNF540, C19orf38, PIAS1, SLC9A9, VCF2, LMO7, ERH, CABCOCO1, CZIB, COX11, CAPZA1, MED27, CKS1B, CLDN14, NINJ2, LAMC1, DPPA2, RPGRIP1L, DPP6, CNTD1, USP28, RHCE, RALY, DNMBP, BEST2, IDO1, ADCK1, CNBD1, SULT1C3, PLXNA4, RBPMS, GRIK3, MYO1D, ROBO1, SFMBT1, MAP3K19, SQOR, ZFAND6, LRMDA, SDHB, UNC5D, NRP1, PLS3, PDE4D, DEUP1, MSRB2, CIDEC, POLR2L, FANCI, MITF, SYT1, TGFBI, RUNX2, AGO3, DDX19B, TTLL7, GNG12, CEP170B, RAB20, PDE11A, TIMELESS, ASZ1, NCOA6, USP6, TMEM108, ZC3H12A, IDUA, TRAFD1, DOCK4, EEF2K, DCAKD, GZMA, AQP2, USP11, IGLL1, ABTB3, FLCN, ETV4, CLNS1A, SDK1, ADPGK, NBEA, CCDC73, CLVS1, MX1, MCTP1, ACAA2, NTM, RFT1, NOX3, ABTB2, ME3, MRPS31, EML1, RALGPS1, CTNNA3, MLXIP, TCN1, SCRIB, NCAPG2, CLIP4, ADORA1, DNPEP, NFIA, KCNK5, UBIAD1, CCDC93, VPS28, ANKRD13D, TEKT3, CNGB3, JAM3, PLXNA2, RNF24, ALG14, SFTPD, GIT2, PHACTR4, CEP112, ANXA8, MUC1, SLIT3, NOB1, KCNIP4, TNRC6C, NIPSNAP3A, TTC6, PCMT1, IGFBP7, NOVA1, SDAD1, PLEKHG4, DENND1A, MICAL3, TRPV1, FAM81A, PLEKHG5, SNTB2, DNAJC4, NPTX1, H6PD, KSR2, CPED1, SHPRH, RPRD2, NUMB, USP31, ADAM9, TRAPPC12, POLH, KAZN, GGA2, ADK, CTSC, SLC2A5, DDHD2, VPS39, LIX1, SFT2D2, IRAK2, ERBB4, BORCS5, CD96, CACNB1, UBE2G1, ME1, USP9X, HPSE, IL1RAP, PLRG1, FAM47E-STBD1, LOXL3, UCHL5, NSMCE2, PCCB, WNT7B, IGSF21, INSC, KRT7, PCDHB9, STAT5B, PENK, CCDC30, MOBP, ADAMTS2, HEXIM2, ZNF598, CDC25C, CTBP2, KIF13A, PFKP, BACH2, ZNF33B, CCK, CCDC7, SLCO2A1, SHANK2, FARS2, FAF1, PIP4K2B, TNFRSF10B, PI15, ENTREP2, TYW1, SCART1, ADGRB3, KCTD10, NCBP1, TMEM87A, TDRD7, GABBR2, RPS6KA5, ARL3, PPA2, IPO11, PKP2, ARHGAP10, ZNF557, MMADHC, RIMS1, CLN6, FAM193A, SHISA9, CDC42BPA, UNC13D, ITGA7, TOGARAM1, SLC25A48, KCND2, FLRT3, ERGIC2, PTPN1, NECTIN3, DENND2D, CASTOR2, HPS4, RERE, VPS33A, MGAT4C, TXLNB, PLAAT3, SRP68, NCALD, GRM1, ROBO2, ODAPH, TMEM154, GSTCD, NCAPH, PTPRT, TBC1D4, CERS4, LMBRD2, TRAPPC9, PRLR, CIZ1, RASGRF2, BACE2, NUDCD1, SLK, INA, RTBDN, PRKCQ, PDE7A, DCP1B, STAT3, COX4I2, COMMD7, TRIP12, GDPD1, TOPBP1, SLC38A12, MEF2C, SIRT3, ATG5, RECQL4, ENPP2, SERHL2, LRRC36, RINT1, CCR5, PARP6, ATPAF1, AKAP1, ARAP3, NEBL, NFXL1, FAM219A, BRWD1, VGLL4, HPGDS, ANAPC5, SCNN1G, NLGN3, DMXL2, CEP70, NXPE4, TGFBR1, HHAT, TNIK, KLHL3, ZGPAT, BCAS1, KMT2E, CHL1, DEPDC1B, SLC60A1, DOCK3, AIF1L, SLC25A20, CRACR2A, RFK, PRPF18, PARVA, EFTUD2, AP1G1, YARS1, NUP58, DNAH17, CTHRC1, RBM33, MGLL, CACNA1G, CABIN1, SYP, PHF12, LIMK1, BNC1, GNE, TOMM22, FBXW8, MAPT, SGMS1, ADAM18, TPRG1, PIK3C2A, NAP1L1, AADACL4, CSDE1, NEDD4L, PKHD1, GUCY2C, GRID2, BRAF, ZNF584, CEP164, NLRP11, GATAD2B, SERPINC1, WNT3, SMG6, CCNH, KCNMB2, NR4A1, ITPR2, CDH7, PDGFD, PSMD9, DEPDC7, SLC30A10, RABEP2, RREB1, KLF5, IKZF3, REEP3, PHLDB1, ZNF827, OSBPL1A, IFI30, NR2C2AP, SLC22A3, RPP30, SEMA3B, NCF2, PREX2, ARF3, CIBAR2, ADRA1A, UTRN, TBX15, CNTNAP2, TAFA5, LIPK, DUSP16, CCDC171, PRR23A, ATPSCKMT, TANC2, LSAMP, BECN1, YAP1, SLC4A10, NLGN4X, RBMS2, CASZ1, AOPEP, RNF150, LINGO2, OTUD4, LPP, BRME1, ADAMDEC1, ACVR1C, DNAJC15, IMPACT, SPTBN1, MCCC2, ENTR1, ITLN2, NASP, ZFP3, SLC12A2, ABCC6, ATP1A2, DNAH10, DHX8, PDS5A, PPP6R3, S100PBP, GABRB3, MBOAT2, RPAIN, IFT140, DAB2IP, ZFHX4, YBEY, INTS8, PLCB3, COMMD6, NAA35, NMUR2, TTYH1, XPO7, CAPN14, SNX32, AHSP, CBR3, USB1, MCAT, NCEH1, GPR37L1, PIBF1, DAGLA, FOXA1, MAP4K5, ALG11, CORO7-PAM16, DCUN1D5, SAMTOR, CACNB4, ARID1A, MBD5, ATP2C1, TMED6, ANAPC11, SLCO4C1, TMEM232, MIB1, MBTPS2, NUFIP1, ERC2, FHIP1A, THSD7B, KLHL6, SH3GL1, PELI2, ZNF32, FHIT, SGCZ, DERL2, PKD1L1, PRKCZ, ALDH7A1, FMO5, TTC7B, SPINK4, PARN, TCF12, ENPEP, ELF2, ATP6V1A, IL21R, ZMYND8, TEX2, STK3, PRDM15, NOTCH4, RYK, DNAJC14, CWF19L2, VPS26B, TACO1, DAZAP1, C10orf88, PDZRN3, SLC4A8, FANCD2, EHMT1, SLC25A45, KIF5C, HDAC4, PTPRR, ZFP14, TPD52, FADS1, ARFGEF3, SCPEP1, FAT3, HPSE2, APIP, RAB5C, RALYL, EPHB1, CA14, ZSWIM4, CCDC180, TTC12, KDM2B, TBC1D16, PXDNL, SHISAL2B, COLEC10, RPSA2, ESR1, ASXL2, CYTH2, CTSS, MAD2L2, RFX2, NRAS, ASAP2, LARGE1, RARA, DLST, SLC26A8, RHBDL3, ZDHHC17, PPP3CA, LRRC66, TOP2B, RAI1, ENPP1, CMC2, NUMA1, NAV3, RAPGEF3, GRID1, GRAMD1A, TTC29, TRAPPC10, ACACA, WAPL, TLK2, CIT, SSPN, NOTCH2, RELB, MRPL42, RBFOX3, PPP5C, THEM6, BBOX1, SLC7A6, GID8, FGD4, HSF5, SUSD1, LRRC27, PIWIL1, COL14A1, NPSR1, ATAD2B, USP22, FAM135A, MALT1, FGFR1, CHCHD6, SCUBE1, NKAIN2, FAM20A, DENND2A, NUCB2, DBN1, ELN, SNTG1, ATP2B2, PCDHA8, EBF2, PTGES, NPRL3, C5AR2, AHCYL2, HIF1AN, PLEKHD1, TASOR2, LHFPL2, RERG, PDILT, TBC1D5, DPYD, NIPBL, PLPPR1, ERG, PPWD1, RPS2, SUPT3H, PSD3, RNF144B, DDX17, PRTG, RNF38, UST, MYT1, KIAA0753, BPI, PERP, NDUFAF2, RNF7, SPOCK1, LRRC37A3, ASCC1, UGDH, DNAAF9, CSF1R, MECOM, CAMKMT, ETNK2, BUB1B, HIPK3, ZNF521, ACTN1, BANK1, RAC3, SH3RF1, RIMS2, FAM174C, CELF5, ABCC4, TSPAN18, TLE2, STAU2, ST8SIA1, SHE, KYAT1, OLFML2A, APC, SLC35G1, AXIN1, BABAM2, FRMD8, KIF26B, C14orf39, NUP205, ABCB5, APOO, ZNF423, GMNN, ADGRL3, LTO1, BCR, FAM181A, SNX29, STX18, EDA, PHF21A, PDLIM5, PTH2R, DDX39A, RBM28, EIF4E3, DZIP3, GALNTL6, ZC3H11D, ADARB2, PPFIBP1, GABPB2, LDHB, ESCO2, CBX4, FOXP2, MOGAT2, IL33R, MAD1L1, NOL4L, CD99, ARRDC2, METTL21A, YWHAE, NSD3, CPSF3, KCNJ6, TTLL12, TUBA3E, UBA1, KIF5A, CCDC191, GJA3, SMAD1, CCDC63, MED4, TBX6, PCYT1A, SPRTN, MYBBP1A, EDA2R, HSD3B1, PIK3CA, CHFR, TXNDC9, UCHL3, PAPPA, WRAP53, GALNT1, OSBPL7, ETV1, PRKCA, NARS2, FSHR, CLDN20, PTPRZ1, ESRRB, TTC3, MAPRE1, TAB3, PMP22, PTK2, SLC25A32, PLA2G4A, SFRP5, ITPK1, TRABD2B, TAFA4, RXRA, GET1, TBX21, EYA3, METTL2B, FNDC5, EIF4G3, DARS2, OGDH, RHOU, WARS1, NEK1, SETD1B, ATXN1, LAMA2, SMIM24, SERAC1, PTPRD, MGAT5B, HPS5, QNG1, SLC46A2, TSEN54, WWC1, NCOR2, OTUD7B, DNAJC27, ZNF33A, AAGAB, CHTF8, MIGA1, PHAX, TXLNA, MIER1, MED9, SCAP, CCL5, SLC6A1, RGS14, IGFN1, PTP4A3, MECP2, PASK, PLSCR4, CLOCK, NOL8, WRN, FAM186A, HPCAL1, GMCL1, LTBP1, NPEPPS, ARHGAP24, PHF8, LRRC45, TMEM132B, IP6K2, ALOX15B, KCNMB3, ZSCAN4, SULF2, MTUS1, SERPINF2, HSPA1L, ARHGEF3, MIPOL1, PDE9A, SCFD1, ESYT3, ABCC1, PIGW, PIK3R1, SVIP, RNF213, SUGCT, ANKRD28, MAGI2, OPA1, LITAF, TMEM100, RRP15, GRM5, HSPBAP1, REG3G, CYFIP2, AFM, MARK3, TAF8, DCTPP1, STYX, TEC, PRDX6, TAOK3, NR1D1, HM13, CSMD1, LMAN2, SLCO3A1, PARD3B, PHF23, DOCK9, PEAR1, PHF13, KIF4A, NCAPD3, PTPRA, HEG1, CACNA1C, BAGE3, FBXO7, EPB41L4B, NCKAP5, SORCS3, THAP8, COL8A1, SMYD4, MYOM3, PRR19, SLC10A6, EFCAB11, CCDC152, LPAR5, BSN, ABHD3, SH2D1A, ALDH9A1, PLEKHG1, DDX4, RTCA, PAQR8, ACSS2, PATJ, HIBCH, PALM, CCBE1, KDM2A, ANK3, MYL12B, CEP104, TOX, TMPRSS2, GLRA1, ZNF398, SULT2B1, HERC1, TLE4, RAP1GAP2, FHOD3, COCH, NPY, TNKS, SYNE3, SCARB1, GPC6, SBF1, MTF1, EXOC4, KLF12, LMX1A, KIF4B, LMBR1, OPCML, NUDT1, MTURN, IDO2, PRKDC, ZBTB38, SPON2, PIP5K1B, CACNA1D, RAPGEF4, CEACAM20, CES3, LRAT, PLPP1, TCHP, EYA2, BPTF, PRIM2, CAAP1, PPP4R2, AR, PDE1C, MYH10, NSF, ULK4, EPPK1, HEPH, ARHGAP21, ZFHX3, SH3GL2, DCDC1, PTPN22, OGA, ATP6V0A1, RYBP, PRMT8, NDE1, PIWIL4, ATXN2, TTC28, ACTB, CPQ, RANGAP1, ATP13A3, ZNF773, FKBP1B, AP5B1, P3H2, SLC30A7, MAP2K4, XKR4, FER1L6, ACP3, GTF2I, PSMA6, IFT57, HARBI1, PCNX3, MCM3AP, RYR1, FMNL2, CEP128, SLC26A4, TLE1, TMEM216, FMR1, PITPNM1, DYNC2I1, ANK1, CSRP2, SRSF5, SLMAP, DEMA1, BTBD10, MAP3K7CL, MEGF11, SPATA18, COP1, ZNF638, SUV39H2, DOCK7, AHI1, CLDN10, USE1, C1orf185, PPM1H, UBQLN4, PPP6R2, GRAMD1C, SMCO1, MATK, USP34, ATOSB, PPP1R12A, RASEF, SAMSN1, SLC52A3, MTMR7, ATAD1, RBMS1, LMF1, SGCD, EIF4EBP1, RETREG3, ZFYVE9, STX17, BNIP3L, SGCE, COL10A1, CAND2, SLC2A13, ABCA4, OPN4, ZBTB7B, TNKS2, CTNNBL1, GALK2, NAPEPLD, NOL4, PLBD1, RCAN1, FRYL, ACSM2B, FGD3, WWC2, TAFA2, RSPO2, GMDS, SFI1, FYN, GLOD4, ARFGEF2, GSTO1, PRR11, CXXC5, TMCO1, IMMT, DHX9, SNCAIP, CDK14, PRKRA, HYDIN, NUCKS1, ATP6V1E2, NIPAL1, SLAIN1, FAAH, TPST1, SKI, STXBP5L, DIS3L2, TUB, ANXA11, C4orf36, LIPF, MYBPC2, GNA14, HGSNAT, NOTCH1, STAG1, CDK5RAP2, RHEB, DSCAM, ZC3H7A, CARS2, MIPEP, TPR, TEK, BTF3L4, STK38L, EFHD1, ST20-MTHFS, INTS9, APOLD1, TNFRSF9, ATF6, TSPAN8, ITGA4, OCA2, KIF21A, CUX1, TRRAP, CDK19, CACNA1A, TFB1M, ZNG1A, EIF4ENIF1, ZMYM1, ETV5, SENP2, PSMG2, PATE2, NUB1, SPATA9, ANKH, CNST, ANKRD31, CARM1, TAF2, AAK1, SPTSSA, GRIA3, PDCD2L, CD58, ZBTB20, FAIM, PARP15, CRIM1, ANKS3, ARHGEF4, ATG2A, ZNF512, LRRC24, TNRC6B, IL15, MAP3K2, MRC2, SMAD5, MDK, ASCC3, EXTL2, ATF4, EXPH5, ST3GAL4, UBN2, ZXDC, TMEM135, MYEOV, NF2, PARP1, CTTN, LCE3D, DGKI, TRIM10, RPH3A, KRT24, SLC37A3, FAM163B, THOC2, MYO18A, UBQLN2, AIG1, PLXDC2, ADCY3, ZC3H8, SIMC1, RAD51B, DYNLT2B, AKAP17A, ATXN2L, CAVIN1, ADCY5, SCFD2, TREH, ARLN, MORC2, CEP89, PDLIM7, VWC2, ACOT12, RAB31, MATN2, TTC39B, STARD13, BNC2, AGPAT3, PRKG1, CADPS, BMF, GOT1, SYT9, PRPF39, C9orf85, TMEM140, NSUN7, UBR5, DNAH2, ZNF839, EIF2A, CIB4, COL3A1, SKAP1, PRDM2, SUFU, ORMDL3, INPP5F, PPFIA2, MED13L, LMTK1, CEBPZ, ZC3H4, ZC3HAV1, MYPOP, ANXA13, LIPJ, AKAP12, INTS12, PMEPA1, KCNS3, MRE11, ZNF384, PCDH11Y, TDP1, SAMHD1, IFFO2, STAC, SH3D19, SLC4A4, IFT70A, PLCE1, DDX10, COL4A6, PCDH15, DNAJC3, AUTS2, TMEM64, LYZL2, LRP6, JAG1, RBP2, COG4, OPHN1, CNBP, EWSR1, DIABLO, ALG5, ABHD2, GART, LTV1, TERB2, CD8B, GNG4, ACAD10, ZMAT4, MEGF9, CMSS1, UBE2E3, NCAM1, EYA1, OTULINL, PRR7, ANK2, HSBP1L1, AIF1, RIOX2, CDH24, DEFB119, FASTKD2, MACROH2A2, INPP4B, PPP1R21, TAF3, PPP1R13L, SLC30A4, SMYD5, EPHA6, SH2D4B, SGPP1, UROS, RAD54B, DOCK10, PRKG2, GFRA2, NRG3, ANO1, CITED1, MAPK8IP3, ATP5MC2, COL4A4, AGO2, PGLS, MYSM1, ZBED4, APOBR, ZNF438, PPP2R2D, ARHGAP32, RNF170, FRY, APPBP2, MORN1, GALNT13, STXBP6, RGS7, PRMT9, PTPRG, PFAS, SHROOM1, MYPN, PCNX2, UXT, RNLS, IQCH, ZNF273, IRF9, PTPRN2, MAPKAPK5, ELOVL7, COL22A1, SIPA1L1, ZNF331, PRKAG2, RC3H2, NCR1, MAST3, ZNF784, CACNA2D4, NDOR1, FBXL17, C3orf22, BCL7A, PSKH1, VAC14, ATP6V0A4, INSL6, SYCE3, CCNB1, IL6ST, MRPS22, LASP1, PTPRC, FBP1, HSD17B12, UBE3C, NDUFV2, PUS7, VPS26A, KIF24, RAD17, STMN2, BRI3BP, CATSPERT, PLEKHB1, RTN4IP1, RABGAP1L, CHMP1A, B3GALT5, CLCN2, TSPOAP1, PTEN, CLSTN2, PBX3
Column: 41467_2019_8302_MOESM3_ESM.csv--genes_3p
Caption: breakpoints occurred in regions that shared the same state of replication timing (Supplementary Figure **1**)  Supplementary Data 1

Paper: PMC6345877
